Paper: PMC1557406
Gene lists read by software from the paper's tables and supplementary files (Rummagene). Names were converted to human gene symbols, whatever the organism studied; row order is not kept.

Column: 1479-5876-4-29-S3.xls-Tabelle1-Unnamed_5
Caption: between dissected and control aorta. Of those, 60 were up-regulated and 135 were down-regulated (**Additional file 3**)  Additional File 3Genes identified by SAM as differentially expressed between dissected and control groups by use of Affymetirx HG-U133A microarrays  Click here for file
Genes (153): CRIP1, HMOX1, SOD2, MAFB, ANKRD6, ANO1, PPIF, COL4A5, PLAUR, HGF, SLC25A4, FRZB, SLC24A3, ADARB1, PLCB4, FOXC1, CNN1, NPR1, SYNM, SH3BGR, NOP16, ASPN, GEM, RCAN2, GCLM, MCAM, SGCD, INPP5A, REEP1, CASK, COTL1, DMPK, DMD, CRIM1, GMFB, PPP1R12B, ECM2, LBH, ANXA3, HAS2, CALD1, COL8A1, MYH11, ALDH1B1, UPP1, SOD3, PLIN2, MYBL1, WWP2, ESM1, FMNL1, PKD1, CNTN1, HBB, SHISAL1, RRAS, CDH2, PRELP, SKAP2, SPINT2, C14orf132, ADAMTSL3, CXCL5, TPH1, TLR2, NME1, HBA1, GLRX, KCNMB1, CD163, ANPEP, KCNA5, EIF4EBP1, LIMS2, ADK, PLN, BZW2, TMEM47, TREM1, RAMP1, NETO2, SSPN, HACD1, MYOM1, ACTC1, PDE8B, PROM1, ADRA2C, CTSL, CAND2, OMD, PDLIM5, ITGA7, PKD2, ANOS1, BID, HBA2, ME2, C1QBP, PDGFD, HSPB7, SUGCT, PHB1, IGFBP6, MAOB, TBXA2R, LDOC1, CYFIP2, CES1, PCDH7, CRIP2, EFHD1, SYNE1, ELOVL6, HSPB8, RUVBL1, TNC, CDKN1C, PDZRN3, MTUS2, CTNNBIP1, SORT1, UCK2, CISD1, TRPC1, ITGA5, CSPG5, SYNCRIP, ID4, GAS6, ATRNL1, LDB3, IGFBP2, PDLIM3, AMOTL2, MN1, PDXK, HCFC1R1, PTGS1, FHL1, MYH10, AMIGO2, RAC2, PAK3, ITGA8, CBX7, SPI1, NPM1, CDC50B, SAMD4A, LIPG, RALA, TPM1

Column: 1479-5876-4-29-S6.doc-0-Gene_Symbol
Caption: ranging from the maximum of 1.56 to 1.51 in the first iterative PLS analysis (**Additional file 6**)  Additional File 6Genes involved in discrimination between control and dissected aorta samples ordered by VIP as defined by SIMCA-P software using data from Affymetrix platform. PLS-DA results are listed together with P values from t test for corresponding genes for Affymetrix arrays  Click here for file
Genes (68): CALD1, CNTN1, PRELP, INPP5A, RUVBL1, NME1, SYNE1, LBH, SLC24A3, ITGA8, LDB3, PPP1R12B, SAMD4A, TRPC1, ADAMTSL3, DMD, TPH1, NOP16, MTUS2, FRZB, PHB1, SPINT2, CBX7, NPR1, CTNNBIP1, GEM, PDGFD, CSPG5, MYOM1, HACD1, ASPN, TPM1, UCK2, PLCB4, SYNM, PCDH7, MYH11, CES1, PLN, LDOC1, CISD1, SYNCRIP, GCLM, SOD2, SORT1, LIPG, TBXA2R, DMPK, PPIF, RCAN2, PDE8B, TMEM47, BZW2, COL8A1, OMD, ACTC1, C1QBP, ECM2, SLC25A4, ADARB1, GAS6, ANPEP, HCFC1R1, CRIM1, PKD2, ANKRD6, MCAM, MYH10
